Source: Rummagene, which extracts columns of genes from supplementary tables. Genes are given as human symbols even where the study used another organism, and not in the table's order.

Genes (11): BMP2, BMP4, COL1A1, FGFR1, FN1, MMP13, MMP14, MMP2, NOTCH1, RAC1, SPP1
Column: v1.xml-Table_2-Predicted_Gene

Paper: PMC13764925
